Paper: PMC11970285
Source: Rummagene, which extracts columns of genes from supplementary tables. Genes are given as human symbols even where the study used another organism, and not in the table's order.

Column: dddt-19-2369.nxml-Table_1-Genes
Genes (11): EGFR, ALKBH1, METTL14, METTL3, GAPDH, WTAP, SOX4, MMP9, VIRMA, FTO, S100A4
